Paper: PMC5071887 (part 6 of 12)
Gene lists read by software from the paper's tables and supplementary files (Rummagene). Names were converted to human gene symbols, whatever the organism studied; row order is not kept.

Column: srep35270-s5.xls-NS_0_1_hESC-Gene
Caption: Supplementary Table 1-4
Genes (1674): TAP2 SLC8A1 PLIN4 COL5A2 DCUN1D3 RGS7 ADAMTS10 UBE2E3 CHMP2B ZNF358 CNTD1 STXBP5L PRSS3 EXTL2 NOP14 ZBTB16 HRH1 MPL ZNF420 SLC4A8 DRD3 RAB5A LRG1 SLC22A6 PPP2R5D TRPA1 SDS COG2 SLC22A10 SEMA5B PRDM7 COL6A6 PTPN22 TNKS SATB1 ZNF23 TCP11 TGFB1I1 SEMA4D SPTA1 DNAH7 TBKBP1 ANXA5 GDF10 CELA1 FER1L5 NR1H3 RASGRF1 KRTAP5-8 JARID2 OR56A1 ABCA13 RGS16 CRB1 RIF1 CEBPB SYNGAP1 NBPF14 CCL25 NLE1 SLC5A4 MED8 ARHGEF10L NCKAP5 IKBKE ZNF215 ZNF569 OR52N2 PTGR2 GABBR1 FLACC1 MGAT4C OR8H3 TET2 USF3 OR6V1 ZNF138 ALPI PCSK9 TAC3 DNAH3 UGCG ZNF169 BBS12 TYROBP PAWR DNAAF1 KALRN MYO18A WNK4 OSBPL10 PDHA2 HACL1 CHL1 SNAPC2 IKBIP NTN4 TMPRSS5 DHX57 SHQ1 TNFRSF18 TAB3 OSCP1 SFPQ IL36R ACSM2A MAN2A2 ILDR2 SIK3 PTCH1 SPATC1 SLC44A3 UBE3C S100A9 SPAG17 SLC5A5 C1orf162 GBA1 RSF1 KPLCE RHPN2 PI4KB ALKBH3 MAST4 ADD2 NAA30 TAOK1 SSH3 MRGPRE OR13C8 MC3R COL16A1 TSC2 SLC25A32 IKZF3 SEC13 ZNF678 CLCNKB KRTAP4-2 EIF2AK1 LCE2B SNTA1 GPHN NAGPA TMEM106A ACSM1 TAGAP FANCL OR5AK2 SYCP1 CRIPT ZDHHC4 ZNF317 BKGD SUGP1 ZNF165 RRM2 CAPN8 AKR7A3 RLF RAG1 ING3 CAMSAP3 INTS7 KRT2 CGN ATP10B CAMK2B SUPT6H LMAN1L MNDA C1QL2 BMP5 RYR1 ALS2 ZNF266 ADGRL4 ZFC3H1 MAST2 MAP3K13 MMP27 EDAR CTNNB1 PRKCZ STAC2 TCF20 CACNB1 SCGN OSBPL11 GPR156 IL16 STAG3 RAB3A LELP1 OR8H1 AHNAK KCNH5 PTPN21 ABCA12 PCDHA1 FBN2 ZNF318 COQ8B SLC16A14 EFHB SIDT2 MID2 NEB ABCC8 DMKN KLHL1 MED13L ETV2 IL10RA GLIPR1L2 FKTN GSDMA ARID4B PNMT YTHDF2 RAD54L2 ZNF714 USP45 SPOCK3 ABCA4 ZNF585A MUC16 PIWIL4 PRPH2 SLC1A7 CNTN5 SRL PBXIP1 MYO16 NRAS SYCP2L ST3GAL6 SRGAP2 RBM15 MAU2 DDX10 UTRN INTS4 CIMIP4 OR4C3 KIF1C OR5D18 KRT37 SIPA1L3 TRIM17 PPRC1 LRRIQ3 TRIM26 TAS1R1 FBXO41 NR0B2 LRFN4 FBXO3 STRC FCGBP MYO1A WIPI2 FABP4 ARID1B CRYZ ZBTB40 TIA1 OXSR1 CNDP1 OR5M1 TNFRSF8 IL6R AP4B1 HLA-DQA1 ACSS3 PRICKLE2 B3GALNT2 ATP6V1G3 SLC24A2 NUMA1 IL17F CCDC73 SPMIP7 NR1I2 KRT16 ACTN4 ANO1 COL21A1 HTR4 SLC12A1 FAM186A MACF1 TINAG GOLGA6B ZNF492 OR4D10 ZNF778 MCTP2 USP24 RPS6KA1 PATJ ZNF80 NSUN7 DUSP21 FSD1 MOGAT2 LRFN2 ZNF92 PLXNB1 CYP39A1 RHOT1 ABHD6 CARD11 MED1 PHLDA1 COPS3 LRRC1 SLFN13 TCTN1 FAM47A PKHD1 TRIM46 NLRP10 HAVCR1 TEX264 TSKU SERPINA3 CFH ACAN CUL9 EPHA6 IFT122 ZNF311 ZNF626 DNAJA3 IQCH NEK2 SERPINC1 KCNC1 SACK1F RNF39 HSP90AB1 VPS33A ITGA3 GAB2 LYST ZNF214 HDAC10 AP3S2 ZNF253 BAP1 PRG4 TBX19 PCNT THOP1 BCAS1 MS4A14 POLR1C EPHA10 NPDC1 DHX9 TAPT1 UBXN6 TMEM68 CADM3 DENND1B POLQ ZMYND12 NAV3 PPIP5K2 HAUS5 RPL3L CRY1 DEF6 CST11 HRNR RUSC1 CA6 ZNF385D GTF2A1 RFXANK OR5M11 DLEC1 PSD4 ACER1 DENND2C ITGA4 CSDE1 MAG OR9A4 GABRA3 GJA8 TPP1 GARIN4 PTPRF SEMA3B SGCE SYNDIG1 CARNS1 SEMA6A WARS2 CALB2 ASAP3 LRRC43 ZNF506 RASGRP4 CLYBL LRP5 TASOR VPS35L CACNA1D GYS2 FBXO40 TPH1 APOB OR10A2 H2AC20 SLC6A6 KIF24 MOGAT1 ARPP21 KIAA1614 SPATA7 PLXNC1 KIF14 OR5B2 LRRN1 ANO5 LOXL2 ZDHHC13 MCM6 TP53BP2 ZNF687 TENT5B HDAC5 PGR CD101 PTCH2 GBA2 SLC45A1 SCG3 FAM3D FUT7 UBXN4 RORB SEC23B XPOT PCDHA8 SLC15A2 MRGPRX2 MBD4 ITPR1 TRMU EEFSEC NUP210L ADAMTS20 PTPN14 ACTL7B OR10K2 PHF21A MYLK4 KCNT2 ZMPSTE24 ENAH ZIC5 SMYD5 LCE2A ZNF782 ARHGAP29 ARIH1 SNX4 SNTG2 PSMA3 CACNA1I DCHS1 IRAG1 DNAJA4 CDH26 OR51Q1 DDX39B NCAPG2 C2CD3 ZNF217 FAM47C STX3 SLC41A1 MPPE1 XYLB SIRPB2 ZNF557 KLHL12 VRK1 HSD17B1 PRDM2 AQP8 NPR1 FYB2 ZNF257 CADPS MRPL37 ZNF682 NRDC ZNF568 ACP3 PRX OR52D1 STAMBP GTF2I NEO1 TSGA10 OXTR ZC3H11D PATZ1 SDK1 CERKL RABEP2 CNTNAP1 COL11A1 ZNF644 MYO9A CHRM3 PLD2 DYNC2I1 IGFBP4 ZNF689 INO80D ADAM15 GPR162 DBNL GLP2R TBC1D2B CIB2 MLLT3 WNT7A TOPORS HEG1 PDE11A USP31 B4GALNT2 OR8U3 DLGAP3 MARK2 FAM193A ITGA5 LTO1 TBX21 CYP2R1 CELSR2 HDAC1 MLLT6 GALM ALPK3 TDRD12 EXPH5 ZBTB5 CASP9 PTPN23 OBSCN ZNF589 PSMA1 SSBP1 TOMM20 C12orf56 FBXL16 MCEE ACMSD GCOM1 BFSP2 ATP2B4 CYP3A7 PGD NIT1 RANBP2 SCN10A DAXX ALDH2 TIGD1 ERN2 R3HDML IQCB1 CTTNBP2NL AMBRA1 GRHL2 CLEC3A ANKK1 TBCE INSC IARS2 TTC7A INSR RAB13 PDE8A EIF4G3 PTAFR OGFRL1 ELAPOR1 ICA1L EPB41 MPDZ CCHCR1 ANKS1A TMTC3 GABRG2 UNC13C ICMT OR52H1 HMCN1 DDB2 DCTN2 VWA3A PPFIA4 TLE1 ELP1 HEMGN CCND1 SPP2 HBS1L GDF6 NAV2 NPHP3 NFATC1 TIMM50 XIRP2 SLC22A2 GPC2 P4HTM IFT57 EYA3 ZBTB41 KCTD17 OR51B2 ZNF433 MUCL3 SLC30A3 OR4A15 MACIR TAF1L MRM1 USH2A SNX14 HHIPL2 TMEM92 WIPF2 TRPC7 MMP13 NOB1 HTR3A TJP2 TRMT1L PDE7A CPT1A TRIM6-TRIM34 FUT9 ACTL9 ZNF716 GPAT2 RIMKLA CRY2 SPIC MEFV SYTL1 PAX7 EMILIN1 OR7D2 ACADL SLC60A1 FILIP1L ZNF844 EDEM1 ZNF510 PLA2G5 OR5T1 TTC21B RFWD3 BARD1 NALCN HNRNPU KIAA1755 SGPP2 ZNF429 OR6P1 GDAP1L1 TCAF1 RABGAP1L HTR6 GCN1 KRT34 TGFB3 FHIP1B FMN2 ANAPC1 SIRT2 SLC6A5 ECSIT STRN LRFN1 ACSM3 MYBPH TBX18 HAL CADM2 EPS8L2 XCR1 MPP3 PHF12 ZNF829 PML ATP11A OR51M1 PRR21 IGSF22 CADM1 CTU2 OR56B4 CCDC102B SH3GL2 DNAJC6 ZNF493 GRIA4 CILP2 DIRAS3 DNAH8 HDAC9 MYLK RIN3 NUP210 ORC1 PMFBP1 DLC1 ZNF624 UBXN11 USP49 ZNF469 PLA2G2C GUCY1A2 TRHDE GTF3C2 RNF183 UBXN7 C2orf78 PRKACG OR5L1 CDHR4 FANCG FLG2 CYSLTR1 IRF8 RHCG SERPINI2 LCE1C SLC22A25 ITGA11 UBE4B CSMD2 DAAM2 UBAP2L CDH12 ZNF598 CDC42 ZNF695 MUC5AC HEATR1 RANBP9 SCNN1G SPAG9 EIF3J LMO7 IPO7 TRIM11 PXMP4 PRIM2 TRIM45 PHLPP2 PIK3R4 CCDC14 ZNF594 OR10A3 FBN3 EVI5L ALDH1A3 LUC7L PKP1 PKLR PLIN1 LAPTM4B TNR NODAL ZNF708 UGT1A1 GPC5 PCOLCE JAKMIP1 DISP3 DOCK10 PDE4C SPTBN2 ATXN7 APEH YJU2 CLEC4F SAMD14 H1-4 TARBP1 CYP8B1 CALD1 ABCD2 MORC1 MOV10 ZNF430 STAB2 KIF1B CDC42BPG NFYC HLA-DRA TNNI2 TGM2 RBM45 CHKB OR2H2 NXT1 ZNF91 EP400 UBR4 OR5H15 ERC1 CYP2A7 RBM34 TMEM52 VAV1 RNF115 HEPHL1 PYHIN1 SNAP91 NPAS4 KDM2A OR6K3 EXOC6B ABCG8 MYH9 PARP14 SLC26A9 HIP1R TOMM70 MRGPRD MICALL1 ABHD2 CREBBP OR5B12 PSME3 NEDD9 KRT15 H2AC21 KSR2 IPO13 KRT77 CALML6 ZFP14 NPR2 MUC6 LGR6 CRISP3 SMC2 FKBP8 MORC3 CACNA2D2 LSM12 RYR2 RBM26 MYOM3 TEX9 LCE1B RNF123 AGBL4 TRPM8 PADI4 MUC15 SLX4 HAO2 ADGRD1 ANPEP APOBEC4 GRM5 COL15A1 ADAMTS19 FGF23 TSNAXIP1 RAB6B BEST1 FAM194C SHANK2 H2BC9 OR2F1 SCN1A MAP1S ULK4 LRP12 CATSPERE ANKRD35 OSR2 CCKBR BNC1 AVPR1B MIDN KDM5B XPO5 MBTPS1 VGLL4 CCDC63 CRTC1 KPRP TBC1D5 SCN3A SLC4A7 TCHH SOX11 KRT38 TH ITGA10 OR5L2 ESPN HMGCLL1 ZNF486 CTNND2 HAPLN4 ZNF90 MLYCD DDX52 OVGP1 A2ML1 DOCK7 MLXIP GAS2L2 GJC1 RIN1 JUN ALDH1L1 ABCC1 SEC14L5 PTCD3 CYP2J2 NPHP4 ZDHHC23 LHX1 SPON1 ZNF98 KANK4 ULK2 FBXW12 TLN1 LRRC20 KDM2B OPLAH ZNF93 PLEKHO2 GFRAL IMPG2 ZPLD1 ZNF560 POM121C UBQLN3 SH2D4A SWT1 CHCHD5 ANGPTL5 SDR42E1 RIGI CARNMT1 PPCDC DNAH14 ADAMTS9 CD200R1 DDX59 PUM3 PAFAH2 TJP3 DST CAPN13 JAK1 FOXN1 IL1R2 MESP1 ITGAV OR52A1 PSD HAPSTR1 MASP1 NAA40 OGDH NCKAP1L ZNF85 SV2B NPHS1 SKIC8 FMO1 FOXN4 NXPH2 SLC25A34 ABCA1 SIPA1L2 ACAD10 SDF4 RGS3 OR4X1 CUX2 GAS2 CEP57 GINS4 KAT2B ZNF727 GARRE1 OR52E8 PPP1R14B ZNF462 PRPF4 ARHGEF16 FOXK1 TKFC C9orf152 STMN2 MGLL ANKS1B TEKT3 PIK3CB AKAP13 NOTCH4 PAPSS1 ZNF527 KRI1 FREY1 CGNL1 SLC30A10 GALNT17 GRAMD1C IFNA21 SLC41A2 DDI1 LUZP2 MGAM F8 ITGAE USP26 DCAF6 SMPD1 NUP98 ARMC6 CBFA2T2 TAGLN3 PDZK1 TRIP10 OR10C1 LIMK2 PHIP PAK5 CELSR3 KCNJ12 C11orf86 ARRB2 CASP5 CAPRIN1 SLC28A1 DAGLA PLXND1 WNT3A PRKG2 RTEL1 WDR87 SART3 ELL SUGP2 BCL2L10 VWA1 PHACTR4 SLC25A11 OR8J3 SLC2A5 AGPS NAALAD2 KRT9 MPEG1 EMP2 SMG1 PPARG KTI12 RNF19B GRAMD1A RGS21 FOXI3 TPRN PRRT3 ETNK1 SYNE1 ADGRF4 CYLC2 CFHR5 NBPF10 CNTN2 FLCN SPEN RERE GDA ABTB3 GABRA1 NRP2 GLIS3 CDKN2A CFHR4 CCDC141 ZC3H18 POGZ ZNF385B SBSN TMC1 GALNT3 CYP4B1 FAM171B TRIM71 KLHL11 IGSF3 LUZP1 EP300 LONRF2 EVC2 CWC22 PTPRD KIF7 DSG1 MCM3AP CCDC154 MYO1H RPL18A PDE4A SALL4 CFAP100 OR52B2 PCDHA6 LRRC4C ACACB SYT9 CENPT ACSM2B AADACL3 TMEFF1 TLL1 ZNF700 GLYAT DYNC1H1 ALDH1A1 MRPL23 DENND2B TEX10 NUMBL NAXD ZNF554 ADAM22 FOXS1 GNAI3 RPN1 SCN5A SPRR2E COL8A2 IL21R CCL8 AADACL4 CASZ1 ADRA1D CD22 CLEC2L SLFN12L FLRT2 CCR4 PEX6 FTH1 RABEP1 TMX2 XPO6 AKT1 NLRC3 SYNRG PSMC3IP IFNA14 MAP2K7 ADAR WTIP HGD EPB41L4B UBN1 NFATC3 IGFN1 DMRTA1 KBTBD3 TMEM132B PIEZO1 ZNF484 MYF5 CATSPERB CDC42BPA CCDC159 RRP36 SCN11A PKDREJ PARVB GPR83 ZNF254 NBPF15 NBPF3 RIMS3 ARID3B PGM2L1 TTLL10 TTLL5 RGPD8 CLSPN WWC1 CELF5 CLSTN2 NCBP1 FANCE XRN1 ATXN2 CDH1 GPR65 A4GALT CENPF SLC22A7 DRD4 SLC5A1 TTN ACTR2 IGSF10 DYSF TRAPPC10 HBE1 CHDH KIF17 RNF185 EPHA2 CD1E SH3KBP1 FRMPD1 ZNF562 ALS2CL ISL2 ZNF592 GLYATL1 MYH15 CACNA1B ARHGAP25 PIGV NEUROD2 TRAF6 UTP11 CALCOCO1 UTP20 SRSF4 GIGYF1 HABP4 NOL8 OR51B5 GLP1R CELA2B FXYD7 COX8C PRUNE2 ATP2C2 TRAK2 NPAS2 TSLIG3A DDX23 OAS2 CDK12 SYNM BNC2 STRA6 PLEKHG2 ANGPTL8 HPR MUC5B SYDE2 CDHR5 SLC19A2 ZNF676 DNAH1 OR6Y1 RASA1 OR4X2 NF1 TTF2 SLC35F3 WDR72 PRPF38B REXO1 ZNF737 KRTAP5-1 ZAN TRPM3 PFKL ZNF440 TSSK3 SSX1 ALOX12 CDC27 ADAMTS18 PAK1 PEX16 F5 VANGL1 CFAP206 MFSD6L UNC13B PEX19 LRRC8E DYNC2H1 PCSK5 NUFIP2 PCDHB3 ATP1A1 TFAP2B VGLL3 WDR6 PITPNM2 ZNF705A NEK11 KCNH1 KIF21B WDR77 TPO AVPR1A WNT2 RPH3AL PGAP2 CCR3 HMGB4 AUTS2 SPAG8 SULT1A2 HMGCS2 TBC1D15 CNTN4 CKAP5 FGF13 PARP3 SEPTIN12 CHMP1A KCNH8 SLC44A2 CWH43 DNHD1 HCAR3 CHRDL2 EYA1 SYTL5 ANGPTL3 CCDC54 LHX5 PLCB3 FCHO1 LPAR1 RCOR1 REV1 ITPR3 ABCA3 OPN5 TMPRSS7 SYNPR PRR5 RAP2B EPHA3 KLF15 NISCH SF3A2 FMO4 RGPD4 SZT2 ILDR1 SLC9A4 ENTPD2 TUT4 TRANK1 OR9G4 TMPRSS12 HIVEP3 FGR R3HDM1 TMC5 LRRC52 OR51G1 LTF SYT12 NFIC PTPRG AOC3 GTSE1 TRPM6 ZNF878 ELOF1 DNER SEPTIN6 TBC1D8 PLG IMPA2 CASP1 RCAN2 TRPM5 TATDN2 HERC1 AP2B1 SYT17 MAGI1 CLCNKA RBM7 FBXL3 KRT35 CAMTA1 ADAMTS17 ARID1A KPNA1 UNC79 ABCC11 DMBT1 ECE1 TMC7 OR7G3 NCOR1 PTPRT ARNT2 SEMA3G KRTAP5-3 RFC5 VPS13D IL36B KRTAP9-1 SPICE1 SYT1 ST8SIA1 ZBTB43 FGF6 LRP4 COMP MYOCD TICAM1 ACTL8 DENND4B TMEM202 PLXNB3 ROR2 ERBB4 PRKN ZC3H12A SLC17A8 KMT5B PPP2R5A TEX55 ERBB2 PDE3B USP48 ACAD11 BMP3 NTS IL33R TRIM34 ECPAS PTPN11 GRIN1 DOCK3 TAT TTLL9 CA12 C1QTNF4 RABGEF1 TAS1R2 FSD1L WDR93 CACYBP OR6N1 VWA3B ZNF334 ITGA9 CEP97 GNAT2 ZNF136 RUSC2 ZNF431 CATSPER4 ABI3BP OR52E4 ZNF846 COASY GOLGA5 VIPR1 CATSPERT ANKRD42 PPP1R1C CACNA1S TEKT4 IL37 TMEM132A ACOT11 CCDC17 RASAL1 THUMPD3 PHLDB2 OR5AN1 KRTAP5-4 ZNF683 ALPP COL4A5 CIP2A WT1 ZNF699 GMPR MYH4 PPP6R2 PFN1 PGLYRP3 GHDC AOC2 MTHFR COL7A1 OR8I2 KLHL10 GALNT6 KLF17 FLG IPO9 E2F8 TPSAB1 ZNF536 TMCC1 MYH2 TNFRSF21 TIAM2 KRT36 KBTBD4 ABCA7 CHD5 YIPF2 C19orf47 ANTXR1 HRCT1 CASR FTCD CEP350 CARMIL2 FBXO39 CCDC66 ANKDD1A ZNF99 ZNF507 CFAP410 SFT2D1 CCR8 NLRC4 UNC45A OR5AR1 PCSK7 ZFP37 PCDH9 PLXNA1 TIMM44 KSR1 SNX2 SETD1B ATM BAAT FAT3 FFAR2 RS1 OR5M3 PLPPR2 MS4A5 FCRL6 TEX261 PTGFRN MUC17 PDF EXO1 C1orf94 POM121 RTN1 SRRT ZP2 SCN2A IQGAP1 MANEA NOBOX PRDM16 SPATS1 LETM2 KMT2D GAL3ST4 SREBF2 CD99L2 TMEM186 MUTYH EDC3 GPATCH2 C5orf22 DIO1 TMPRSS11F PLAAT3 ADAMTS7 AQP7 DDC SLC5A7 ACTB C16orf96 ZNF558 THAP12 UACA SETD5 VEGFA F11 BEST3 FSHR DSP SLC47A2 IL22RA1 SLC19A1 SPTLC1 C8A C17orf78 FOXJ3 CEP170 PLA1A TNPO2 KRT1 EXD3 ASH1L RNF168 WDR64 TRIM56 ADORA3 NEK10 STIM2 NAA11 MBD3L1 SULT1C2 HHATL NBR1 DNAJC11 GNG4 EPHA4 COL5A3 NOM1 ALG8 EIF4G2 IFNA10 PCDHA12 TTC39B GSTM5 P2RY2 LRRC59 AGBL2 GGA1 CASD1 ABLIM2 TADA2A TRH TOM1 OSBPL9 TRIM64C SORT1 AMPD1 DNAJB7 ERP44 MAGI3 TMEM181 ZNF100 PSRC1 ZNF208 EPHB2 PABPC4 HIBCH KCNV2

Column: srep35270-s5.xls-adrenal_gland_0_1_IMR90-Gene
Caption: Supplementary Table 1-4
Genes (7): MKKS FUT4 RAG2 MEN1 OR5H1 GZF1 FZD4

Column: srep35270-s5.xls-autonomic_ganglia_0_1_IMR90-Gene
Caption: Supplementary Table 1-4
Genes (2007): TGM4 FRMD4B SPATA16 PTPN6 LMOD1 FANCG MAML2 BTBD2 OR5M1 PITPNM2 GLIS1 LAYN DUSP2 GLI1 USP40 ZIC4 CTH OR4C15 DTX2 EGFR ZSCAN23 CIDEC MYH1 SBF1 OR2AG1 A2ML1 ERI3 CLCA4 FCRL2 PCLO TAF1L HORMAD1 ANXA10 ARHGEF4 TCF20 RIGI PAX1 LUC7L2 F5 PPFIA4 SLC1A1 ZNF786 CYP2C19 PTMA MEF2C RTTN BAIAP3 SLC2A4 PTPN21 FOXP4 GSTA1 EPB41L2 TM4SF4 PRR23A NOS1AP PLCB4 MOV10L1 EMILIN1 CSMD1 ZEB2 ST18 RCAN3 PEX11B DLX5 GSDMB HOXC11 UMOD TMEM43 IGSF22 DRD2 OR5AR1 GLI4 ZP4 MAD1L1 DEPDC5 VANGL2 NKD2 NBAS ITGA5 DNMT3B PCCB APLF DPY19L1 DIPK2A CENPF ICAM1 CTDSPL2 NFKB2 CDH18 CR1L PRPF19 CAV1 CHML GUCY2C XDH GMPPB SPEF1 ARHGAP45 LMBRD2 CASS4 F2R CRMP1 B3GAT3 GAPDHS FASTKD1 ZNF483 PIKFYVE MLLT3 EIF3I FAM8A1 ASH2L HNMT DOHH SLCO5A1 WDR3 OR2A14 BBS1 ADGRG7 MUC13 PRRC1 HCRTR2 TIPE3 GRIP2 IER5 TRPM6 DGKA ACSF2 ANKRD13B OCLN DGKG PTCH1 SERPINE2 ZFYVE1 PLCB1 MUC5B STXBP5L DLGAP4 PRKG1 VANGL1 NPEPL1 ASZ1 SMG7 AMACR LSR USP6 DLGAP3 SLC35F3 STX3 BCLAF1 HEYL RFX3 SPTBN1 DYNC1H1 DENND1C ATAD3B PDZD2 BCAN KLHL6 IL11RA TAS2R30 KIF13A NR4A3 DST SLC38A4 ACTL6B KRTAP5-9 NRAS TRIP4 ABCA13 NSF ZFP36L2 ST3GAL2 MUC21 OSBP BMPR2 ABCB1 POLE SLC25A41 SRRM2 SLC11A2 KBTBD8 WNT3A LEPR NUP210 EHF GPR149 EPRS1 FBXL17 PTPRZ1 NOL8 IQCN KCNH2 NCR3 PNPLA2 GMPPA CRLF1 RASSF1 KPNA5 DNAH8 SIGLEC1 KIAA1586 IQGAP2 RIBC1 TRPV4 ADAMTSL1 AGA CNGA3 ZPBP C1QL1 MYBPC1 MYOD1 FASTKD3 AASS FAT4 STAG1 IDH2 HDDC2 DPP8 ADGRE1 WASHC4 KRTAP5-5 DHX9 MAP1B EIF5 TEAD4 PROC MASTL SERPINF1 KIAA0319L TRIM3 CMAS OR6N2 GALNT5 KNDC1 ZFHX3 NXPH2 TTLL1 SLC5A8 TLR5 NCKAP1L EXPH5 FGD4 CNR2 TMCO6 OR6Q1 FGF3 KCNA4 DIO3 DNAH3 CPEB4 SMARCA4 NR2C1 PRKAG3 EML3 ACCSL TACC2 CDKN1A MYH11 DNAJC9 LCN12 ADD2 ICAM5 ATP13A5 ADGRL4 GRIN2A ADAMTS2 STAB1 KRTAP9-9 ZBTB40 DUOX1 KCNS3 ZNF624 POR TAS2R50 LARS1 NBEAL2 DMRTB1 OR1D2 LEUTX PLCXD2 NOX1 ABCC6 GJA5 TNRC18 HOXB6 GIT2 GUCY1A2 AQP2 IFT57 KCNA5 OAS3 MRPS18A ZNF429 ECEL1 MAFK DHPS SYNRG HS3ST1 CNOT4 ZNF564 LRRC56 CTTNBP2 NNMT CDHR5 PTCRA CLK4 OR1S1 OR10V1 PIGC IGSF10 GSTA4 TRIT1 TLE1 SCUBE3 STIL XIRP2 CYP27C1 HJV STK11IP STK17A IL17F BUD31 SH3TC2 TRAIP PROM2 APAF1 NPHP1 GARIN4 USH2A ARHGDIG RHOF CTSZ BRD10 C6orf118 H1-3 CALN1 CDH15 GBP6 FAT3 SAGE1 AMMECR1 PDCD1LG2 NKX2-5 ACADS ZNF529 FRRS1 CST4 KIFC2 GRM5 PCDHA11 R3HDM1 RBM19 MRPS25 PXDN ZNF479 TRIM16 MOCS1 OPN5 RNF2 MIIP MYCN ACTL6A AOC3 CHRNB2 SKIC2 OSBPL3 NHLRC1 PSMC4 ZHX2 MINDY1 EIF4ENIF1 IL18RAP DYNC1I1 PMEL CUL5 RGS11 DPH2 DLL1 ADGRF5 FAM120A ABCA7 PLPP4 PLCG1 NF1 YJU2 WT1 SHC3 MCM6 PRR23B CYB561D2 LNX1 MAN2C1 DENND4B B4GALT6 TMEM273 AGBL2 PIGQ ILDR2 GPT SACK1F DZIP1L NIBAN1 ACACA PDGFRB MYF6 TUBE1 GTPBP10 DHX58 OR5B3 COG5 UGT8 KRT34 RIBC2 OR51B4 ATMIN GPR137 MRTFB SCNN1G RIOK2 OR2H2 EP400 MAN1C1 ZNF746 ZNF43 RNF149 EIF3A GALNT17 SLC34A1 RAG1 KMT2D PIK3C2B TJP3 SMCP CSPG4 OR5M10 TBXAS1 TRIM11 TCERG1 RABGEF1 TRIOBP APOBR TMEM234 ESR1 CADPS2 VPS13D NFKBIZ MAP7 OR5L1 BAAT ARPP21 SGO1 MYO7B OR4A5 FRMPD1 FLNC ZNF687 MPP3 ZC3HC1 ATG4C WNK2 TNXB NBPF14 TPO CRYGD PPFIBP2 CSNK2A1 RASAL2 SLC4A10 KIAA1217 TMEM216 MS4A1 PLSCR4 DNAH1 ARAP1 GPATCH2 ANKRD1 DDX20 TLE6 KPNB1 DSC2 MAP2 MYLK2 DEFB115 METTL4 CA6 OR56A1 SYP MST1 AHCTF1 OR51G2 HIVEP2 PXDNL CD22 ARMC6 ANKRD50 ITIH4 SLC5A10 ALS2CL MAPK3 HPSE MYH9 TMEM132B NFKB1 ERI2 OR6K2 AP1G1 BEST3 MEIOC LRP3 DENND3 PTF1A ZNF442 IGHMBP2 NOXA1 URB2 ILK SPOCK2 RASGRF1 IQCF1 OR9Q1 GABRA1 C1orf198 LCE1E ZNF764 IGFALS EDAR BMPER ZNF821 CIAO3 OTOA MLEC CLDN25 FGF17 MYF5 DDB1 ACVR1 PKP2 AXDND1 AHNAK2 OR2C1 PNPLA6 GSTM5 MOB2 CHRNB4 WDR87 ATG7 PML CAB39 HDLBP AK7 CYP11A1 RAB5A MERTK RPL7 OPA1 HAL OR52K2 TTI1 CA10 TRAFD1 ACTR6 ROM1 PEX6 HSD11B1 GTSE1 ECPAS HNRNPM SNTG2 KIAA0319 PLXND1 PIK3CB PRKACG SRARP SCAMP3 HDAC6 NEK1 SGK1 BCDIN3D ZAN OR4C13 CALD1 KCNG3 STK32A UCHL5 MEAF6 LRP1B TMEM171 NKAPD1 PANX1 NBPF10 CLCN7 GRM6 EXD3 POLR2A GRIN2B CPVL CNTNAP5 HOXB13 BIRC7 NEBL YBX2 CCDC71 THADA EVI5 PLAAT5 POU2F1 RIMS3 GRM2 RBM5 TMCO4 PIGN MYH3 BSN ASB2 PLEKHG3 UGT2B10 CCN2 FKBP10 SNN LPIN2 IFIH1 PBRM1 CHMP5 TGFBR3 PGBD3 SPRR1A GMEB2 GTPBP1 FAM111A B3GNT7 SPAG17 HBG1 SIPA1L2 CPS1 RSPH4A PER3 ITGA10 TRIM6 SLC4A2 PHF20 OR51D1 ISCA2 P2RX2 DNAJC14 VILL MYO15A CMYA5 DOCK3 RIMBP2 NCOR2 SLC44A5 VPS13A NECAP2 SLC13A1 MST1R TBC1D9B SUSD3 SLC2A7 AK5 SLC22A3 OR52E6 AGT NPC1 REV3L PCDHB5 RHOC KYAT3 CRYBG3 ATP2A2 NCAPH PLXDC1 CSMD2 ZMYM4 ATXN2L RHEX MAGEA4 PLAC8L1 TAS1R2 STOX2 ISX VPS37A MLLT1 GCNT2 GBA2 MOSPD3 ATP8B3 GCM1 HCN4 CLEC16A ANKS6 RRM1 TTF2 COL5A3 RAPH1 TEX10 COL4A5 FRAS1 PARD6B PRB1 CD1C CAT MKI67 TBR1 RAB3GAP2 PACSIN3 FBXO39 RPAP3 CD8A PLA2G4A LRIG3 DERA TDRKH KALRN MYT1L PLCZ1 TRAM2 HSPA2 H2BC18 OR4C12 MYO1F DHX35 NCOA4 TBX15 MAST2 SSBP4 TP53 CARNMT1 ADAMTSL5 H2BC5 KLHL20 KCNF1 DNAJB9 ETAA1 TAFA3 FLG2 PKLR SLC25A20 EIF2B4 GGT7 FMN2 GLDC SMPD1 POTEC NMD3 SF1 NES RCC1 HINT2 SLC38A5 KIRREL1 FNDC3B ENPP1 TGM6 TET1 FANCE WDR81 CCNC DUS3L C1QA ARHGAP31 TOR2A MPV17L2 HSP90AB1 PSMD1 ZFYVE9 OR9A2 PUM1 NCAM1 ACSS3 ACOT12 GPD2 CILP2 MAGOH CD1A KBTBD4 RGS13 RFX4 POTEF IL13RA1 IL5RA KRT38 TMEM63A ZNF560 DIO1 SLC9A4 VPS13B CFTR ZNF569 HNRNPA0 MYO1C HIVEP1 POC5 OR5M11 SV2A SLC6A3 ADAMTS17 AP3D1 RAD54B NPC2 MAPK9 DENND2B FAM135B SAXO2 CYP2D6 USP48 CTNND2 C8orf74 ACADSB PLPBP IRS4 IGSF11 OTOL1 PRSS58 INTS1 TRIM31 CDSN COL6A3 INPP5B CSF1 TESK1 TAX1BP1 UBXN8 TPM2 KSR2 NLRC3 SLC26A4 OR6B3 BLM ACBD4 DIDO1 DNAH10 AMY2B HELT ZMYM1 A1CF ACVRL1 AKAP3 ACTR8 OS9 ZNF706 PRDM4 SSH3 LAMA1 ARHGAP8 PRR16 ACACB TUBA3D LRRC18 MYLK CD1D ELOVL3 CYP21A2 PRSS23 IL2RG GLYAT TAOK1 PAFAH1B1 DHRS3 CAMTA2 TRPC6 PTDSS1 DNM1L SLCO4A1 PKD2L1 SHPRH ECT2L COL20A1 ATIC OR5D14 SERPINA5 TRIM38 PAN2 TNIK CYP20A1 RPTN PRUNE2 CFAP95 PHC2 TMOD3 OR5T3 RPS2 SLC45A3 ARNT DRD1 IRF2BPL ITPR1 IL21R NSUN4 WDR44 MAPKAPK2 HARBI1 PPAN METTL1 VAV1 KCTD21 BTBD7 SPRR2B TTLL6 LRG1 COL12A1 ZNF136 VAPA DPYD TNFRSF9 PKD2L2 POLR2B OPLAH COL6A6 HLA-DRB1 ACAA1 FYTTD1 ZNF146 HTR1B GDPD4 LRRC8B IBTK TEX47 COL4A3 PODXL CPM ABL2 SPINK8 DDOST POU2AF1 ZDBF2 ZNF14 RMI1 SHH RBMX2 TXNDC17 PTPRG LHX4 CHN2 PNPLA5 FGF7 CCT3 MELK GCN1 APEH CCDC83 SETMAR PALM2AKAP2 PTDSS2 AHNAK SNCAIP SLC5A1 MBD5 MATR3 CREBBP FBP2 TPR IFI44 NHERF2 SHC1 QSOX1 AVPR1A OR1E1 DRC5 PLEKHG7 SP110 DNAJC1 COL11A2 PBX4 EEF2K CARD6 GABRA6 ZNG1F PGM3 DENND1A TMEM161A ABCA4 ALOX15B EPC1 RPL26 UBQLN1 NRP2 ACTRT2 PLEKHH2 DENND2C PRIM2 RFPL4B OR5B21 ATRN EVC ENPP4 ATP2A1 FUT4 THSD7A PLXNB1 MYO5A TAAR2 SAG KRT24 MGAM COL6A5 LETM2 ZNF358 IL31RA GPR25 PASK THAP4 ZNF682 URGCP HSF2 DPP3 SPICE1 VIT ZIC1 RLN1 TBC1D26 PRR14 RUBCN UGGT2 ARHGEF26 TAF6 GOLGB1 BTNL3 RHAG ENPP2 LIMD1 HIPK3 SLC6A20 SREBF2 CDH6 FILIP1 CRHR1 GPRC6A SEMA6B DDN MINK1 RALBP1 CNOT6 KAT2A SPATA31H1 USP15 STAT6 RCOR3 TPH1 MSH2 PON1 DDR2 CDC27 CR2 PPP3R1 SUGP2 B4GALT1 HP RAD54L2 KRTAP4-8 UBL4B PRDM2 RIOX2 COL15A1 SP100 RHPN2 TAT ZNF253 EOMES WDR62 PLD1 CAPZB OTUD6A SOX13 DDX24 ABCC11 PIK3C2A PLEKHG6 HDAC4 MUC1 COL8A2 COMMD5 FAR1 PLXNB2 TMPRSS5 EPN2 WDR49 UPF2 GGNBP2 DBF4 CNTNAP2 NCBP1 ZNF311 CSAD MYO9A PFAS OR5F1 LELP1 PCDHA8 ITPA FLT4 BNIPL CACNA1B LRRC15 AFG1L CASP1 SRPRB ZNF652 SELENBP1 WNK1 ELN DDI1 ODAD2 MAML1 HNF1A RAPGEF5 CABYR F13B ERN2 APCDD1 OR4A47 CNTNAP1 DCAF10 FAM90A1 OR13C4 YARS1 GUCY2D ANK3 MTBP SIK2 SLC71A2 XKR6 PPP1R12A CD48 TMPO ZNF318 OR51B2 CPEB1 DSC3 TTC31 RFPL2 MFAP4 NFASC GPRC5A SV2C PLEKHA7 TMEM81 C9 LRRC19 SDK1 CIP2A MOCOS SUGP1 CD247 CEP43 DRC9 NAV2 SLTM MAP4 TBX21 SIRPB1 TMEM80 LRP11 MOGAT3 WDR72 TDP1 LRP2BP TBX19 PPP1R16B RAB11B CHRDL2 ITGA8 CDH12 STAG3 NPSR1 TRPC5 RNF128 OTOF ISL1 FCRL5 PRG4 CNOT12 PLK4 SLC6A17 OGT XIRP1 SPECC1 ADH4 COL28A1 KICS2 PLK1 RAB5B TET3 NOL6 NUP98 ZNF431 TMEM209 GMIP MIP TCN1 TTLL4 TMC1 EIF2AK3 MPRIP SLC67A2 SLC9D1 DRG1 LINGO2 KDM5B SLC4A8 RASA3 PHRF1 PEX11A FOXP2 OR7G1 CCDC89 TOGARAM2 VNN1 KRTAP5-8 MB21D2 MON2 SHANK2 PDZRN4 RLF OR6B1 NTRK2 PTGS2 ABCC4 MAN2B1 TAGAP CYP46A1 NUDT19 CLASP1 RRP15 INTS5 CDYL2 ZNF98 DKK1 KCND2 TBK1 SLC22A15 IPO13 LUC7L EPHB2 KLF7 MYO1D RMP64 GPRIN2 MTA2 NID1 FZD7 FBXO9 KRABD3 AGBL5 RAD51AP2 HK2 OR1A1 NTNG1 SBDS FBXL7 OR52N2 SPTA1 CELSR2 LDLRAD3 TNN ARRDC2 PKD1 APOB STON1 LGALS8 FBN1 UBQLNL RIN3 PCDH9 LRP1 ALS2 CSF1R STAMBP NRK PELI1 CCDC6 KRTAP16-1 KDELR3 SLC29A3 RBMS2 PTPRB MMP1 DAAM1 PALLD DGLUCY DSC1 ATP2A3 AFF4 SLC26A9 TAF15 MCMBP FBXO32 KRAS ZNF426 SLC8A1 RFC2 TCP11L1 SLFN5 CEP72 ZNF217 FGFR1 ADAMTS20 BTD LUZP2 CFH ATP2C2 ACTN1 CYTH3 SREK1IP1 DTX4 FNBP1L CNTN6 ZNF486 MAN2A1 PYHIN1 COMMD2 CEP126 SYT17 MUSK KMT5A KCNIP1 LRRIQ1 KIF21B LDLR PSMC3 SUCLG2 ITGBL1 TCHHL1 CTBS MLANA CLVS1 PITPNM1 C3 LAMA5 CACNA1S ARRB2 PIGR PLAAT2 RDH11 COL11A1 CDKN2D ZCCHC14 GMCL1 SLC43A1 LRRC58 TMEM86A PCARE KCNN3 SLC22A6 SNAP47 ARL13B ZNF778 OR8H1 USP43 OR52E4 NLRP14 NIPSNAP3A SACK1D FRS3 KRT27 ARV1 TGM2 FGD6 CROT DHX37 GOLGA7 SERTAD4 PGM2L1 CCDC191 OR10X1 GPR20 ALDH1A1 ZNF44 IP6K1 PRDM13 ZNF425 CHP2 RPL10A GPC2 CHL1 FBLN1 ATF3 GABRR2 LAMA3 SELENOV UROC1 LCT AARSD1 MCTP2 OR3A1 HCAR2 SYNE2 SLAMF6 SLC44A3 RAF1 TDRD10 CAND1 PITPNM3 THNSL2 CTC1 C7 VWF L3MBTL3 ITGA2 NAPEPLD ZNF594 ANAPC5 ARFGEF1 APOL4 HTT SCN8A PREX2 YME1L1 SLFN12L CFAP144 STK32C LAMB1 DSPP TUBGCP3 GSDME PPP1CA NMUR1 MYOM3 FHOD3 PTPN12 NCAPD2 PCNX2 AKR1C3 MPPED2 PLAG1 FAT2 GRM3 BRDT CCDC149 OR51I2 PACS1 SRRM1 FAM234B HIPK4 NCF1 SLC25A33 IKZF3 PHC3 POP4 DKK2 SP2 UGT2B28 SPMAP1 SLC1A2 TCL1B CLVS2 CLCN3 SMARCC2 LRRTM4 TRIM42 TCIRG1 EXTL3 MYO3B ZDHHC11 SLC9A8 SLC1A4 NUP210L NOM1 CYC1 ZDHHC24 FAM131B TPP1 TLN1 CELSR3 HPCA TUBGCP6 CHST9 CRB1 CREB5 PPARD XPC NEK8 ATP6V1H ABCA2 DNAJC13 SPOCD1 CSN1S1 PLCD4 PYROXD2 RANBP10 MIOS TNFRSF1A NCAN IPO7 GGT6 STYK1 TDRD5 PNKD ELANE PRAMEF12 CNTF OXR1 ARID2 VNN2 MATN1 TANC1 PKD1L1 LYST PRCP H4C13 PRR5-ARHGAP8 FZD2 SPATS2 ZC3H12C TTC24 MOGAT1 TPH2 PLXNA2 DDB2 ZNF717 FZR1 DOP1A SLC4A3 C2orf42 SLFN13 DNAJC16 SLC11A1 SYNJ2 ASXL1 SLC6A13 SNX9 REEP3 CYP4A11 SFTPB SLC67A1 FBN3 CLCA1 AGAP1 NPNT OR52E8 NAA25 DYRK4 HRH1 UGT2A3 ACTR1B GPR146 FZD10 AHDC1 IGFN1 GPATCH4 ITGAM ZC3H10 ZNF26 WASF2 LAMC2 TECPR2 ZNF592 LRRC8E OTUD4 ITIH2 ABLIM3 PRMT8 CCNT1 GALNT13 ITGA7 NEK11 MUC5AC DMBT1 FHIP1B SYCP2L ZNF99 KDM2B PTPN23 PYGO1 FIRRM PEBP1 VCAM1 NUP88 BBX RGS17 BMS1 HEPHL1 SIRPB2 UBAP2L EGR2 PDGFRL USP54 ASAP3 KRTAP5-10 ALMS1 FEM1A PAPPA2 OR4D6 CCT6A PCDHA6 CDH9 VIL1 TAOK2 TWF1 ZNF568 TAS1R1 CDCA7L JAKMIP3 OR5L2 NMBR CRY2 CHST4 DYNC1LI1 ITPR3 HOXA11 CACNA1C DNAH7 ANKRD11 HADHA INPPL1 ABTB2 CUL7 IGSF21 GSTA3 FBXO11 NFATC2 OR52N1 ATP13A1 ZFHX4 TDRD1 STX5 MNDA PARP14 IL1A LRRCC1 SLFN11 CDC6 ZHX3 NLRP1 LIX1L UGT2B11 COL3A1 MFAP3L OR5J2 SLC2A13 ARHGEF11 PRRC2A ZNF19 RUNDC1 OR5H15 CD320 STARD8 LRIF1 CHMP4C OR12D2 SLC23A3 THAP2 CCNF CHRNA4 SIPA1L3 TMC5 B3GNT5 HERC3 PPP1R3A ZFP30 ABCA12 ENDOU ARHGAP25 PPFIA2 CCDC87 PDLIM1 CNTN4 GC MAD2L1BP ACKR5 CCDC13 RCL1 PRSS16 ZNF658 GBF1 SLC41A3 GZMK MMP12 ADAM21 CRIM1 TSPAN17 RFTN1 EVC2 ADCY3 SCO1 ERBB4 PLSCR5 L1TD1 PLEKHA6 PIF1 CCDC88A ST8SIA4 RGL3 APOM FAABTP DNMT1 MYOF CATSPER1 IFT172 TRIM48 MMP27 ATM MESD CCNH EP300 OR51V1 SHFL OR2D3 IKZF1 SH3GL2 OR5M8 IFNA6 CYP2C8 SERPINB5 TCEA3 UBA6 STON1-GTF2A1L CLGN OR8H3 DAB2 SPRR2A SAMD9L TCHH GBP1 BMERB1 SACK1C CUX2 DDX1 CLP1 IL20RA DNHD1 ZNF208 PRKAA2 EHMT1 INSR KCNU1 SACK1B FNDC4 ACVR1C STAB2 CYP2E1 RNF151 RBP5 ARPC1A AHR NFIA NPC1L1 WHAMM UNC5B LRRC7 ZNF785 MESP2 CCR2 PDE7A TEKT4 CNTN5 POU6F2 MET WDR24 DOCK1 GPR153 IHH CPNE9 SLC12A9 KLRG2 AVL9 REST VPS35 CHD7 ARID1A TTC17 COL27A1 DTNA PPP1R3F CUL3 BCL11A INPP5F NNT SEMA3B CACNA1E GAL3ST3 ARSJ OR7E24 LPIN1 OR5B12 OGFR EPHB1 OR52D1 AGMO PNPLA7 HFE TOPORS EIF3B GDF5 PYGM GOLGA6B KLHL25 CASD1 ONECUT1 ING3 HPS3 FCGR2A ELMO1 ISM1 BMP3 FIP1L1 CYP3A7 NINL PGLYRP3 CDH23 ZNF436 IRF5 OR5T1 A2M PRPF8 FCGBP TCP11 CLEC4M ITGAE PARP10 MRPS27 UBL7 DAG1 RNF103 LTBP1 TYK2 MBNL3 EIF3G ADCK5 COMMD4 OR4C3 TBX10 HRNR CYP27B1 MED24 FAM171B ARL6IP4 TSG101 SYNE1 SFTPD SCG2 MED12L PUS10 TMED1 LTF B4GALNT3 DEPTOR HMCN1 NOS1 DTNBP1 CLSPN CHPF OR51A2 KCNA1 PCDH12 RSL1D1 PLSCR1 CRNN LRFN4 HCN1 MED12 CDH2 GALNT4 CNNM1 AKAP13 ASAH2 KRTAP4-7 EPPK1 ZFP14 ERBB3 ZNF862 MGAT3 NEDD9 CCDC39 EPHA2 POP1 OR52H1 PARS2 LAMB2 NR1H3 ZBED4 SDC3 SLC9A1 EPHX1 SLC4A1AP DSG2 TPCN1 SLC9A2 CD83 TSGA10IP EFTUD2 MACF1 SELE CEP350 ASB10 E2F7 GAPDH KRT25 ALAS2 API5 TNFAIP2 TROAP KIF2C DVL2 ING4 PHF10 WDR41 OSBPL8 HEATR5B PIGO AVIL FAM187B KDELR2 S100A14 NFYC CPA1 ATP5MF HERC1 PPFIA1 MYPN TEK ALG6 MPZL3 EPHA3 TECRL ORAI3 TIMM9 AMOTL1 STOX1 ASH1L MLYCD SLC25A31 DNAJC24 FCHSD2 SLC5A5 CFAP100 PCBP4 TPBG JARID2 LRRC55 OR10AG1 DYNC2H1 OR4X1 NDST3 DNAH5 TRIM62 CTDNEP1 IPPK ASB4 SMAD4 YAP1 PRSS35 ITGA3 PSD2 OR10R2 USP5 HELB WDR59 UTP14A ATP6V1C2 TADA2A SLC60A2 HYDIN MAP3K2 LPA SLC4A9 HDAC2 TM9SF4 DNAI1 COLQ FOLR3 ZNF646 ADAMTS7 CCDC158 CFAP299 TGFA CUL9 COL4A1 NUCB2 AQP1 CWC22 SULT1A2 SRA1 XRRA1 MAT1A RAET1G CCDC88C DACT1 FAP SOFU1 PTK6 KRIT1 MAU2 GLI3 TNFSF12 VASH1 PCSK9 OPN1SW UBR5 LRRC28 FLAD1 FAM193B RNF169 MFSD2B SLC4A1 NOS2 GABRE OIT3 ARB2A ZDHHC18 DPYSL5 TRAF7 CAMK2G SPINK5 GGPS1 FMO2 NPHP4 DYSF
